Paper: PMC10312753
Source: Rummagene, which extracts columns of genes from supplementary tables. Genes are given as human symbols even where the study used another organism, and not in the table's order.

Column: nihpp-2023.06.15.545168v1.pdf-4-Gene
Genes (13): KRAS, TMEFF2, PMS2, NDRG4, VIM, SFRP5, CDKN2A, SFRP1, RSPO2, SMAD3, APC, SEPTIN9, SOX9
